Paper: PMC3443098
Source: Rummagene, which extracts columns of genes from supplementary tables. Genes are given as human symbols even where the study used another organism, and not in the table's order.

Column: pone.0044810.s002.xls-P10tsmP1m_-1_5p_01-Gene_Symbol
Caption: 618 probe sets expressed differentially, including 169 overexpressed and 449 underexpressed (result represented in **Table S1**)  List of genes that were altered after recurrent EBV reactivation. To determine which gene expression levels were altered during recurrent EBV reactivation, the expression profile of the NA-P1/mock and the NA-P10/TS-MG cells were analyzed by expression microarray. Under the criteria of p<0.01, >1.5-|fold change|, there were 618 probe sets expressed differentially, including 169 overexpressed and 449 underexpressed.(XLS)  Click here for additional data file
Genes (508): ABCC3 ABCC6 ABCF2 ABHD4 ABTB1 ACLY ACOT13 ACSS2 ADGRB2 ADSL AEN AFAP1 AGO2 AGR2 AKR1B10 AKR1C1 AKR1C2 AKR1C3 ALDH2 ALDH3A1 ALDOC ALPG ALPP ANAPC16 ANG ANXA11 ANXA4 ANXA6 APOBEC3B AQP3 ARID5B ARMC8 ASS1 ATAD3B ATP1B1 ATP2B4 ATP8A1 B4GALNT1 B4GALT5 BAG1 BANP BBIP1 BBS2 BBX BCAN BCL11B BCL6 BHLHE40 BHLHE41 BKGD BLOC1S5 BLVRB BORCS7 BRMS1 BTBD6 C11orf86 C1R C1RL C1S C3 CAMK1D CARD16 CARHSP1 CAVIN2 CBS CCDC85B CCL2 CCL5 CCND2 CCNG2 CCNQ CD70 CDK18 CDK6 CDKN1A CDKN2B CEMIP2 CFAP44 CHAC2 CHD9 CHML CHRD CLDN23 CLDN4 CLMN CLN6 COBL COX5A COXFA4L3 CRAT CRYL1 CSNK1E CTBS CTH CTSB CTTN CUEDC2 CXXC5 CXorf38 CYB5D1 CYB5D2 CYP1B1 CYP51A1 DACH1 DAPK2 DBP DCAKD DDIT4 DDN DDX18 DDX31 DDX39A DDX60 DENND1B DENR DFFA DHCR7 DHTKD1 DHX36 DIP2C DKC1 DNAJB6 DPH2 DPP7 DPYSL2 DST DUS3L DUSP2 DUSP5 DUT EBNA1BP2 ECE2 ECH1 EEIG2 EGFL7 EIF5 ELOVL6 EML2 ENY2 EPB41L4A EPSTI1 ERBIN ERMP1 EXD3 FABP5 FAM114A1 FAM13B FAM81A FAR2 FBLN1 FBXO2 FBXO32 FDFT1 FDPS FGFBP1 FLOT1 FN1 FOLR1 FRMD3 FXN FXYD5 G6PD GABARAPL1 GATA3 GBP1 GBP3 GDA GDPD5 GFPT2 GJA1 GJB2 GLCCI1 GLRX GPALPP1 GPR37 GPX2 GRB7 GRWD1 GSDME GSN GSTA4 GULP1 H2BC21 HBP1 HDAC5 HEATR5A HEG1 HELZ2 HIBADH HLA-B HLA-C HLA-F HLA-G HMGB1 HMGCS1 HNRNPLL HPGD HRK HSD17B7 HSPA2 ID2 IDH1 IDH2 IDI1 IFI27 IFIT2 IFIT3 IFITM1 IFITM2 IFRD2 IGFBP7 IGSF3 IL24 IL7 ING3 INO80C INSIG1 IPO4 IRF2 IRF7 IRF9 ISG20L2 ITFG2 ITGB8 JDP2 JMJD4 KDELR3 KIAA0513 KLF4 KLF9 KLHL24 KLK10 KLK5 KLK6 KLK7 KLK8 KRT13 KRT15 KRT17 KRT5 KRT6A KSR1 KYNU L1CAM LANCL2 LCMT2 LDLR LEPR LIMCH1 LOXL2 LOXL4 LRATD2 LRG1 LRP10 LSS LTAP1 LURAP1L MAP1B MAP1LC3C MB MEPCE METTL25B MGLL MIF4GD MKNK2 MMP28 MOV10 MRPL1 MSMO1 MTHFR MVD MVK MVP MX1 MXD1 MYCL MYO10 MYRF NAT10 NATD1 NAV1 NBR1 NCOA5 NCOA7 NDRG1 NEDD9 NEFL NEU1 NFE2 NFKBIZ NIP7 NIPSNAP1 NMT2 NOC2L NOC4L NOL6 NOL9 NOP16 NPNT NR2F1 NT5E NUCB1 NUDC OAS1 OAS2 OBSL1 ODC1 OMA1 OPN3 ORAI3 OSMR OTUD1 PALM PAM PAPSS2 PARD3B PARP14 PCSK9 PCYOX1L PDCD4 PDE5A PDGFD PDZD2 PES1 PFAS PHF11 PI3 PIGM PIGW PIK3CD PIR PLAU PLCB1 PLCD3 PLSCR1 PLSCR4 PNPLA6 PNPLA8 POF1B POLQ POLR3H POPDC3 PPAN PPHLN1 PPIC PPP1R9A PRELID1 PRKAA1 PRMT5 PRPF19 PRR15 PRRT1 PRSS23 PRSS8 PRXL2A PSCA PSMB9 PTGES2 PTP4A3 PUS1 PUS7 RAB26 RAB27A RAPGEF4 RBL2 RBM19 RBM43 RBPMS RCL1 REPS2 RHBDL1 RNF34 RPL15 RPL31 RPL37 RPP30 RPUSD4 RRAGD RRP12 RRP15 RRP9 RRS1 RXYLT1 RYR2 SACK1D SAMD9L SAT1 SBNO1 SC5D SCD SCNN1A SCPEP1 SEC11C SELENOP SERPINB1 SERPINB2 SERPINB3 SERTAD4 SESN3 SGPP2 SH3BGRL SH3TC1 SHROOM3 SIK3 SKA3 SKAP2 SLC12A3 SLC16A5 SLC25A1 SLC29A1 SLC35D2 SLC46A1 SLC5A6 SLC7A6 SLC7A7 SLPI SNCG SOCS3 SOWAHC SP100 SPOUT1 SQLE SRM SRR SRRT STARD10 STARD4 STRA6 SULF1 SURF2 SUSD2 SYNCRIP SYT17 SYTL2 TACSTD2 TAF15 TAPBPL TASOR2 TEX19 TFDP1 TFEC TFPI TGFBI TGM2 TIMM10 TIMM44 TIMP2 TINCR TJP3 TM4SF1 TMEM107 TMEM138 TMEM158 TMEM177 TMEM219 TMOD1 TMPRSS3 TMTC1 TNFAIP2 TNFAIP3 TNFSF9 TOMM40 TP53I11 TP53INP1 TPP1 TRIM22 TRIM31 TRIM7 TRMT1 TRMT61A TSC22D3 TSPAN1 TSPAN13 TTC4 TXNIP UBE2L6 UGDH UMPS UPK3B URB2 UROD UROS UTP4 VAT1 VPS8 WBP2 WDR73 WDR74 WDR77 WIPF2 XPO4 YPEL3 YPEL5 YRDC ZBTB10 ZBTB24 ZC3H14 ZC3H8 ZCCHC7 ZFP36 ZMPSTE24 ZNF148 ZNF451 ZNF473 ZNF592 ZNF593 ZNRF1 ZNRF3

Column: pone.0044810.s004.xls-2p_01-Gene_Symbol
Caption: change|, which yielded a list of 170 differentially expressed probe sets (result represented in **Table S3**)  List of genes that were altered after recurrent EBV reactivation with fold change >2. The expression profiles of the NA-P1/mock and the NA-P10/TS-MG cells were analyzed with the criteria of p<0.01, >2-|fold change|, which yielded a list of 170 differentially expressed probe sets.(XLS)  Click here for additional data file
Genes (135): ACSS2 AGR2 AKR1B10 AKR1C1 AKR1C2 AKR1C3 ALDH3A1 ALDH6A1 ALDOC ALPG ALPP ASS1 ATP2B4 BCAN BLVRB C1RL C1S C3 CARD16 CAVIN2 CCL2 CCL5 CCND2 CCNG2 CDKN2B CFAP44 CLDN4 COXFA4L3 CTH CXXC5 CYP1B1 DDX60 EPB41L4A EPSTI1 FAR2 FBXO2 FBXO32 FDFT1 FGFBP1 FOLR1 FRMD3 GBP1 GBP3 GPR37 GSN GSTA4 H2BC21 HEATR5A HELZ2 HLA-F HMGCS1 HPGD HRK IDI1 IFI27 IFITM1 IL7 INSIG1 IRF7 IRF9 KLF9 KLHL24 KLK10 KLK5 KLK6 KLK8 KRT13 KRT15 KRT17 KRT6A KYNU L1CAM LEPR LIMCH1 LOXL2 LOXL4 MAP1B MB MGLL MMP28 MSMO1 MTHFR MX1 NCOA5 NEDD9 NEFL NFE2 NPNT OAS1 OAS2 ODC1 ORAI3 OSMR PCSK9 PDE5A PDZD2 PI3 PLSCR4 POF1B POLQ PPP1R9A PRSS8 PSCA PSMB9 RAB26 RPL31 SAMD9L SCNN1A SELENOP SERPINB2 SERPINB3 SGPP2 SLC12A3 SLC7A7 SQLE SRM SYT17 TASOR2 TFEC TGM2 TIMP2 TINCR TJP3 TLCD2 TMPRSS3 TMTC1 TRIM22 TRIM31 TSC22D3 TXNIP YPEL5 ZBTB10 ZBTB24 ZCCHC7 ZNRF3

Column: pone.0044810.s005.pdf-3-LOXL2
Caption: 170 probes in NA-P10/TS-MG cells are categorized as carcinogenesis-related oncogenes and tumor suppressor genes (**Table S4**)  Putative oncogenes and tumor suppressor genes that were altered after recurrent EBV reactivation. Several genes corresponding to the 170 probes in NA-P10/TS-MG cells are categorized as carcinogenesis-related oncogenes and tumor suppressor genes. Literatures from previous studies of other malignancies, indicating those genes as putative oncogenes/tumor suppressor genes, are indexed in this list. The alterations corresponded to the 26 genes of the 31 NPC biopsies are also noted.(PDF)  Click here for additional data file
Genes (40): AGR2 AKR1B10 AKR1C1 AKR1C2 ATP2B4 CAVIN2 CCNG2 CDKN2B CLDN4 COXFA4L3 CXXC5 CYP1B1 FBXO32 FRMD3 GBP1 GDF15 GSTA4 HPGD HRK IFI27 IFITM1 IL7 INSIG1 IRF9 KLF9 KLK10 KLK5 KRT13 LOXL4 PDE5A PDZD2 PI3 PRSS8 SCNN1A SELENOP TGM2 TJP3 TSC22D3 TXNIP ZBTB10
